Gene lists read by software from the paper's tables and supplementary files (Rummagene). Names were converted to human gene symbols, whatever the organism studied; row order is not kept.

Genes (7): ARID1B, CTCF, CUX1, PLP1, PTPN12, SHANK3, ZIC2
Column: 438_2023_2032_MOESM7_ESM.xlsx-Case_1-Known_or_predicted_dosage-sensitive_genes
Caption: Copy number variant information obtained from EXCAVATOR were further annotated by ClassifyCNV (XLSX 19 KB)

Genes (8): ABCA1, ATP2B4, MYOF, SYT7, VAPA, VPS13A, VPS13B, VPS18
Column: 438_2023_2032_MOESM3_ESM.xlsx-Case_1-Gene_refgene
Caption: Information of shortlisted candidate genes and variants identified in whole exome sequencing for both presented cases of choreoacanthocytosis (XLSX 629 KB)

Genes (9): CLHC1, CLN6, IGF2R, ITSN2, PLLP, SEC24A, STAB2, TRAPPC11, VPS13A
Column: 438_2023_2032_MOESM3_ESM.xlsx-Case_2-Gene_refgene
Caption: Information of shortlisted candidate genes and variants identified in whole exome sequencing for both presented cases of choreoacanthocytosis (XLSX 629 KB)

Paper: PMC10227119
